Paper: PMC7615581
Source: Rummagene, which extracts columns of genes from supplementary tables. Genes are given as human symbols even where the study used another organism, and not in the table's order.

Column: EMS193590-supplement-Supplemental_Items.pdf-1-Unnamed_0
Genes (7): DLL3 EGFR ERBB3 FGFR3 NES PDGFA SOX2
